Gene lists read by software from the paper's tables and supplementary files (Rummagene). Names were converted to human gene symbols, whatever the organism studied; row order is not kept.

Genes (2448): A2M, A2ML1, AARS1, ABCC1, ABCD3, ABCE1, ABCF1, ABCF2, ABHD10, ABHD14B, ABI1, ABR, ABRACL, ACAA1, ACAA2, ACADM, ACADVL, ACAT1, ACAT2, ACBD3, ACIN1, ACLY, ACO1, ACO2, ACOT13, ACOT7, ACOT9, ACOX1, ACP1, ACP2, ACSL3, ACSL4, ACTB, ACTBL2, ACTC1, ACTG1, ACTL6A, ACTN1, ACTN4, ACTR10, ACTR1A, ACTR1B, ACTR2, ACTR3, ACY1, ACYP1, ADA, ADAM10, ADAM9, ADAR, ADD1, ADD3, ADH5, ADIRF, ADK, ADPGK, ADPRS, ADRM1, ADSL, ADSS2, AFAP1, AFG3L2, AGA, AGFG1, AGK, AGL, AGPS, AGR2, AGRN, AGTRAP, AHCY, AHNAK, AHNAK2, AHSA1, AHSG, AIFM1, AIMP1, AIMP2, AIP, AK1, AK2, AK3, AK4, AKAP12, AKR1A1, AKR1B1, AKR1C1, AKR1C2, AKR7A2, ALB, ALDH16A1, ALDH18A1, ALDH1A1, ALDH1A3, ALDH1B1, ALDH2, ALDH3A2, ALDH4A1, ALDH7A1, ALDH9A1, ALDOA, ALDOC, ALOX12B, ALYREF, ANKFY1, ANP32A, ANP32B, ANP32E, ANXA1, ANXA11, ANXA2, ANXA3, ANXA4, ANXA5, ANXA6, ANXA7, ANXA8, ANXA8L1, AP1B1, AP1G1, AP1M1, AP1M2, AP2A1, AP2A2, AP2B1, AP2M1, AP2S1, AP3B1, AP3D1, AP3S1, APEH, APEX1, API5, APMAP, APOA1, APOBEC3F, APOD, APOE, APOL1, APOL2, APP, APRT, ARCN1, ARF3, ARF4, ARF5, ARF6, ARFGAP1, ARFGAP3, ARFGEF2, ARFIP1, ARG1, ARHGAP1, ARHGAP17, ARHGDIA, ARHGDIB, ARHGEF1, ARL1, ARL3, ARL6IP1, ARL6IP4, ARL6IP5, ARL8A, ARMC10, ARPC1A, ARPC1B, ARPC2, ARPC3, ARPC4, ARPC5, ARPC5L, ARSA, ASCC3, ASF1A, ASL, ASPH, ASPM, ASPRV1, ATAD3A, ATAD3B, ATG3, ATIC, ATL3, ATP1A1, ATP1B1, ATP1B3, ATP2A2, ATP2B1, ATP2B4, ATP2C1, ATP5F1A, ATP5F1B, ATP5F1C, ATP5F1D, ATP5F1E, ATP5IF1, ATP5ME, ATP5MF, ATP5MG, ATP5MK, ATP5PB, ATP5PD, ATP5PF, ATP5PO, ATP6V0A1, ATP6V0D1, ATP6V1A, ATP6V1B2, ATP6V1D, ATP6V1E1, ATP6V1G1, ATP6V1H, ATXN10, ATXN2L, AZGP1, B2M, B4GALT1, BAG2, BAG3, BAIAP2, BAIAP2L1, BASP1, BAX, BCAM, BCAP31, BCAS2, BCL2L13, BCLAF1, BDH2, BICD2, BID, BLMH, BLVRA, BLVRB, BOLA2B, BPNT2, BRI3BP, BRIX1, BSG, BTF3, BUB3, BYSL, BZW1, BZW2, C11orf98, C19orf33, C1QBP, C1orf116, C3, CA2, CAB39, CACNG6, CACYBP, CAD, CALD1, CALM1, CALML3, CALML5, CALR, CALU, CAMK2D, CAND1, CANX, CAP1, CAPG, CAPN1, CAPN2, CAPNS1, CAPRIN1, CAPS, CAPZA1, CAPZA2, CAPZB, CARHSP1, CARM1, CARS1, CARS2, CASK, CASP14, CAST, CAT, CAV1, CAV2, CAVIN1, CAVIN3, CBR1, CBR3, CBX1, CBX3, CBX5, CCAR1, CCAR2, CCDC124, CCDC134, CCDC47, CCDC6, CCDC8, CCDC9B, CCN1, CCT2, CCT3, CCT4, CCT5, CCT6A, CCT7, CCT8, CD109, CD151, CD2AP, CD44, CD47, CD74, CD99, CDC16, CDC37, CDC42, CDC42EP3, CDC42EP4, CDC5L, CDCP1, CDH1, CDH2, CDH3, CDK1, CDK5RAP3, CDK9, CDKN2A, CDKN2AIP, CDS2, CDSN, CDV3, CELF1, CFAP20, CFL1, CHCHD1, CHCHD3, CHD4, CHMP2A, CHMP4B, CHMP5, CHMP6, CHORDC1, CHP1, CHTOP, CIRBP, CISD2, CKAP4, CKAP5, CKMT1B, CLASP1, CLASP2, CLDN1, CLDN11, CLIC1, CLIC4, CLINT1, CLNS1A, CLPP, CLPTM1, CLPX, CLTA, CLTB, CLTC, CLU, CLUH, CMAS, CMC1, CMPK1, CMPK2, CNDP2, CNN2, CNN3, CNOT1, CNOT12, CNP, CNPY2, COA3, COA6, COASY, COL17A1, COL1A1, COL1A2, COLGALT1, COMT, COPA, COPB1, COPB2, COPE, COPG1, COPS2, COPS3, COPS4, COPS5, COPS6, COPZ1, CORO1A, CORO1B, CORO1C, CORO2A, COTL1, COX17, COX20, COX4I1, COX5A, COX5B, COX6C, COX7A2, COX7C, COXFA4, COXFA4L3, CPA4, CPD, CPNE1, CPNE3, CPSF6, CPSF7, CPT1A, CRABP2, CREB1, CRIP2, CRK, CRKL, CRYBG1, CRYZ, CS, CSDE1, CSE1L, CSK, CSNK1A1, CSNK1D, CSNK2A1, CSNK2A2, CSRP1, CSRP2, CST6, CSTA, CSTB, CSTF2, CSTF3, CTBP2, CTNNA1, CTNNA2, CTNNB1, CTNND1, CTPS1, CTSA, CTSB, CTSC, CTSD, CTSH, CTSV, CTSZ, CTTN, CUL1, CUL2, CUL4A, CYB5A, CYB5B, CYB5R1, CYB5R3, CYC1, CYCS, CYFIP1, DAB2IP, DAD1, DAP3, DARS1, DAZAP1, DBI, DBN1, DBNL, DCD, DCTN1, DCTN2, DCTN3, DCTN4, DCTPP1, DCXR, DDAH2, DDB1, DDOST, DDRGK1, DDT, DDX1, DDX17, DDX18, DDX19A, DDX21, DDX23, DDX24, DDX27, DDX39A, DDX39B, DDX3X, DDX42, DDX46, DDX47, DDX5, DDX56, DDX6, DDX60, DECR1, DEK, DENR, DERA, DFFA, DGKA, DHCR7, DHRS1, DHRS3, DHRS4, DHRS7, DHRS9, DHX15, DHX29, DHX30, DHX9, DIABLO, DIAPH1, DIMT1, DIP2B, DIRAS2, DIS3, DKC1, DLAT, DLD, DLST, DMBT1, DMKN, DNAJA1, DNAJA2, DNAJA3, DNAJB1, DNAJB11, DNAJB6, DNAJC11, DNAJC16, DNAJC3, DNAJC7, DNAJC8, DNAJC9, DNM1L, DNM2, DNPH1, DNTTIP2, DPM1, DPM3, DPP3, DPP9, DPYSL2, DPYSL3, DR1, DRG1, DSC1, DSC3, DSG1, DSG2, DSG3, DSP, DST, DSTN, DTD1, DTX3L, DTYMK, DUT, DYNC1H1, DYNC1I2, DYNC1LI1, DYNC1LI2, DYNLL1, DYNLL2, DYNLRB1, EBNA1BP2, EBP, ECE1, ECH1, ECHDC1, ECHS1, ECI1, ECI2, ECM1, ECPAS, EDF1, EEA1, EEF1A1, EEF1B2, EEF1D, EEF1E1, EEF1G, EEF2, EFHD2, EFNB1, EFTUD2, EGFR, EHD1, EHD2, EHD4, EHHADH, EIF1, EIF1AY, EIF2A, EIF2AK2, EIF2B4, EIF2B5, EIF2S1, EIF2S2, EIF2S3, EIF3A, EIF3B, EIF3C, EIF3D, EIF3E, EIF3F, EIF3G, EIF3H, EIF3I, EIF3J, EIF3K, EIF3L, EIF3M, EIF4A1, EIF4A3, EIF4B, EIF4E, EIF4E2, EIF4G1, EIF4G2, EIF4H, EIF5, EIF5A, EIF5B, EIF6, ELAC2, ELAVL1, ELOB, ELOC, ELOVL1, EMC1, EMC10, EMC2, EMC3, EMC4, EMD, EMG1, EML2, EML4, ENAH, ENDOD1, ENO1, ENO3, ENSA, ENY2, EPB41L2, EPHA2, EPHX1, EPPK1, EPRS1, EPS15L1, EPS8L2, ERAP1, ERGIC3, ERH, ERLIN1, ERLIN2, ERMP1, ERO1A, ERP29, ERP44, ESD, ESRP1, ESYT1, ESYT2, ETF1, ETFA, ETFB, ETHE1, EVPL, EWSR1, EXOC4, EXOSC2, EXOSC3, EXOSC4, EXOSC6, EXOSC8, EXOSC9, EZR, F11R, FABP5, FAF2, FAM120A, FAM162A, FAM3C, FARSA, FARSB, FASN, FBL, FBLIM1, FBRSL1, FDPS, FDXR, FEN1, FGA, FGB, FGG, FH, FHL1, FHL2, FIP1L1, FKBP10, FKBP11, FKBP15, FKBP1A, FKBP2, FKBP3, FKBP4, FKBP8, FLG, FLG2, FLII, FLNA, FLNB, FLOT1, FLOT2, FMR1, FN1, FNDC3B, FNTA, FOXK1, FSCN1, FTH1, FTSJ3, FUBP1, FUBP3, FUCA1, FUS, FXN, FXR1, FYB1, FYTTD1, G3BP1, G3BP2, G6PD, GAA, GADD45GIP1, GAK, GALNT2, GALNT3, GANAB, GAPDH, GAR1, GARS1, GART, GATAD2A, GBA1, GBE1, GBF1, GBP1, GCLM, GCN1, GDI1, GDI2, GET3, GFM1, GFPT1, GFUS, GGCT, GGCX, GGH, GHITM, GIPC1, GLA, GLB1, GLG1, GLIPR2, GLO1, GLOD4, GLRX, GLRX3, GLRX5, GLS, GLTP, GLUD1, GLUL, GM2A, GMDS, GMFB, GMPPA, GMPS, GNA11, GNAI2, GNAI3, GNAQ, GNB1, GNB2, GNG12, GNG5, GNL3, GNS, GOLGA2, GOLGA4, GOLGA5, GOLGB1, GOLIM4, GOLPH3, GOPC, GORASP2, GOT1, GOT2, GPC1, GPD2, GPHN, GPI, GPNMB, GPR180, GPRC5A, GPS1, GPX1, GRB2, GRHPR, GRPEL1, GRSF1, GSDMA, GSDMD, GSDME, GSN, GSPT1, GSR, GSTK1, GSTO1, GSTP1, GTF2F1, GTF2F2, GTF2I, GTPBP1, GTPBP4, GYG1, H1-0, H1-1, H1-10, H1-2, H1-3, H1-4, H1-5, H2AC20, H2AC6, H2AX, H2AZ1, H2BC12, H2BC26, H2BC5, H3-3A, H3C4, H4C2, HACD3, HADH, HADHA, HADHB, HAL, HARS1, HAT1, HBA2, HBB, HCFC1, HDAC1, HDAC2, HDGF, HDGFL2, HDLBP, HEATR1, HEBP2, HECTD1, HELZ2, HERC5, HERC6, HEXB, HGS, HIBADH, HINT1, HINT2, HIP1R, HK1, HK2, HLA-A, HLA-B, HLA-C, HM13, HMGA1, HMGA2, HMGB1, HMGB2, HMGB3, HMGN1, HMGN2, HMGN3, HMGN4, HMOX1, HMOX2, HNRNPA0, HNRNPA1, HNRNPA2B1, HNRNPA3, HNRNPAB, HNRNPC, HNRNPD, HNRNPDL, HNRNPF, HNRNPH1, HNRNPH2, HNRNPH3, HNRNPK, HNRNPL, HNRNPM, HNRNPR, HNRNPU, HNRNPUL1, HNRNPUL2, HOMER3, HP, HP1BP3, HPRT1, HRAS, HRNR, HSD17B10, HSD17B12, HSD17B2, HSD17B4, HSDL1, HSDL2, HSP90AA1, HSP90AB1, HSP90B1, HSPA1A, HSPA4, HSPA4L, HSPA5, HSPA8, HSPA9, HSPB1, HSPD1, HSPE1, HSPG2, HSPH1, HTATIP2, HTATSF1, HUWE1, HYOU1, HYPK, IARS1, IARS2, ICAM1, IDE, IDH1, IDH2, IDH3A, IDH3B, IDH3G, IFI16, IFI35, IFI44, IFI44L, IFIH1, IFIT1, IFIT3, IFIT5, IFITM1, IFT25, IGBP1, IGF2BP2, IGF2BP3, IGFBP2, IGFBP7, IK, IKBIP, IL1A, IL1B, IL1RN, ILF2, ILF3, IMMT, IMP3, IMPA1, IMPDH2, INF2, IPO5, IPO7, IQGAP1, IRF2BP2, IRF2BPL, IRF6, ISG15, ISYNA1, ITGA2, ITGA3, ITGA5, ITGA6, ITGAV, ITGB1, ITGB4, ITGB5, ITGB6, ITIH2, ITPR3, IVD, IVL, JAGN1, JPT1, JPT2, JUP, KARS1, KCTD12, KDSR, KHDRBS1, KHSRP, KIAA1217, KIF2A, KIF5B, KLC1, KLK7, KPLCE, KPNA1, KPNA2, KPNA3, KPNA6, KPNB1, KPRP, KRAS, KRR1, KRT1, KRT10, KRT13, KRT14, KRT15, KRT16, KRT17, KRT18, KRT19, KRT2, KRT23, KRT25, KRT27, KRT28, KRT3, KRT31, KRT33B, KRT34, KRT38, KRT4, KRT5, KRT6A, KRT6B, KRT7, KRT71, KRT72, KRT74, KRT76, KRT77, KRT78, KRT79, KRT8, KRT80, KRT84, KRT85, KRT86, KRT9, KTN1, KYNU, LAD1, LAMA3, LAMB3, LAMC1, LAMC2, LAMP1, LAMP2, LAMTOR1, LAMTOR4, LAMTOR5, LAP3, LARP1, LARS1, LASP1, LBR, LCN1, LCN2, LCP1, LDHA, LDHB, LDLR, LEMD2, LETM1, LGALS1, LGALS3, LGALS3BP, LGALS7B, LGALS8, LGALS9, LIMA1, LIN7C, LLGL1, LMAN1, LMAN2, LMF2, LMNA, LMNB1, LMNB2, LMO7, LNPEP, LOC102724023, LOC102724594, LONP1, LORICRIN, LOXL4, LPCAT1, LPCAT2, LRPAP1, LRPPRC, LRRC15, LRRC47, LRRC59, LRRC8A, LRRFIP1, LRRFIP2, LSM1, LSM12, LSM14A, LSM3, LSM6, LSM8, LSR, LSS, LTA4H, LTF, LUC7L, LUC7L2, LUC7L3, LUZP1, LXN, LYAR, LYN, LYPLA1, LYZ, M6PR, MACF1, MACROH2A1, MACROH2A2, MAGED2, MAGOH, MAGOHB, MAGT1, MAIP1, MAK16, MAL2, MAN2A1, MANF, MAOA, MAP1B, MAP2K1, MAP2K2, MAP4, MAP4K4, MAP7D1, MAPK1, MAPK1IP1L, MAPRE1, MARCKS, MARCKSL1, MARK2, MARS1, MAT2A, MAT2B, MATR3, MAVS, MBNL1, MBOAT7, MCAM, MCCC2, MCM2, MCM3, MCM4, MCM5, MCM6, MCM7, MCTS1, MDH1, MDH2, ME1, ME2, MEAK7, MESD, MET, METAP1, MFN2, MGAT1, MGST2, MGST3, MIA3, MICALL1, MICOS13, MIF, MLEC, MMP14, MMP9, MMUT, MOB1B, MOGS, MOV10, MPDU1, MPST, MPZL1, MRC2, MRE11, MRPL1, MRPL11, MRPL12, MRPL14, MRPL15, MRPL19, MRPL21, MRPL23, MRPL37, MRPL39, MRPL44, MRPL46, MRPL47, MRPL48, MRPL49, MRPL58, MRPS14, MRPS17, MRPS18B, MRPS2, MRPS22, MRPS23, MRPS25, MRPS26, MRPS27, MRPS28, MRPS34, MRPS35, MRPS5, MRPS7, MRTO4, MSN, MT-ATP6, MT-ATP8, MT-CO2, MTA2, MTAP, MTCH1, MTCH2, MTDH, MTHFD1, MTHFD1L, MTHFD2, MTPN, MUCL1, MVD, MVP, MX1, MX2, MXRA7, MYADM, MYBBP1A, MYDGF, MYG1, MYH10, MYH14, MYH9, MYL12B, MYL6, MYL9, MYLK, MYO18A, MYO1B, MYO1C, MYO6, MYOF, NAA10, NAA15, NAA25, NAA50, NACA, NACA2, NAE1, NAGK, NAMPT, NANS, NAP1L1, NAP1L4, NAPA, NAPRT, NARS1, NASP, NAT10, NBAS, NCAPD2, NCBP1, NCBP2, NCCRP1, NCEH1, NCKAP1, NCLN, NDRG1, NDRG2, NDUFA10, NDUFA11, NDUFA12, NDUFA13, NDUFA2, NDUFA5, NDUFA6, NDUFA7, NDUFA8, NDUFA9, NDUFAB1, NDUFB1, NDUFB10, NDUFB11, NDUFB4, NDUFC2, NDUFS1, NDUFS2, NDUFS3, NDUFS4, NDUFS5, NDUFS7, NDUFV1, NDUFV2, NEDD1, NEDD8, NEK7, NENF, NES, NFIC, NFKB1, NFKB2, NGFR, NHERF1, NIBAN1, NIBAN2, NIF3L1, NIFK, NIPSNAP1, NIT2, NKTR, NME1, NME2, NMT1, NNT, NOC2L, NOL6, NOLC1, NOMO3, NONO, NOP14, NOP2, NOP56, NOP58, NPC2, NPEPPS, NPLOC4, NPM1, NQO1, NSDHL, NSF, NSFL1C, NSUN2, NT5C3A, NT5DC2, NT5E, NUCB1, NUCB2, NUCKS1, NUCLEOLIN, NUDC, NUDCD1, NUDT1, NUDT21, NUDT4, NUDT5, NUFIP2, NUMA1, NUMB, NUP107, NUP133, NUP153, NUP155, NUP205, NUP210, NUP214, NUP35, NUP37, NUP43, NUP50, NUP54, NUP62, NUP93, NUP98, NXF1, NXN, OAS1, OAS2, OAS3, OASL, OAT, OCIAD1, OCIAD2, OGDH, OGFR, OLA1, OPA1, OPTN, OTUB1, OTUD4, OXCT1, OXSR1, P3H2, P4HA1, P4HA2, P4HB, PA2G4, PABPC1, PABPC4, PABPN1, PACSIN3, PAFAH1B1, PAFAH1B2, PAFAH1B3, PAICS, PAK1, PAK2, PALLD, PALM2AKAP2, PALMD, PAPOLA, PAPSS1, PARK7, PARP1, PARP14, PARP9, PARVA, PAWR, PBDC1, PBXIP1, PC, PCBP1, PCBP2, PCK2, PCMT1, PCNA, PCNP, PCYOX1, PCYT1A, PDAP1, PDCD10, PDCD11, PDCD5, PDCD6, PDCD6IP, PDHA1, PDHB, PDHX, PDIA3, PDIA4, PDIA5, PDIA6, PDLIM1, PDLIM2, PDLIM4, PDLIM5, PDLIM7, PDS5A, PDXDC1, PDXK, PEA15, PEBP1, PELO, PELP1, PES1, PEX11B, PEX14, PFDN1, PFDN2, PFDN4, PFDN5, PFDN6, PFKL, PFKM, PFKP, PFN1, PFN2, PFN3, PGAM1, PGAM5, PGD, PGK1, PGLS, PGM1, PGM2, PGM3, PGRMC1, PGRMC2, PHB1, PHB2, PHF5A, PHGDH, PHLDA1, PHLDB1, PI4K2A, PICALM, PIGR, PIGS, PIGU, PIN4, PIP, PIP4K2C, PITPNA, PITPNB, PITRM1, PKM, PKP1, PKP2, PKP3, PLAA, PLBD1, PLD3, PLEC, PLEK2, PLIN3, PLOD1, PLOD2, PLOD3, PLP2, PLPBP, PLS3, PML, PMM2, PMPCA, PMPCB, PMVK, PNN, PNO1, PNP, PNPT1, POF1B, POLDIP2, POLDIP3, POLR1C, POLR2A, POLR2B, POLR2E, POLR2H, PON2, POP1, POR, PPA1, PPA2, PPAT, PPFIBP1, PPIA, PPIB, PPIC, PPIF, PPIG, PPIH, PPL, PPM1G, PPP1CA, PPP1CB, PPP1CC, PPP1R12A, PPP1R13L, PPP1R14A, PPP1R14B, PPP1R14C, PPP1R18, PPP2CB, PPP2R1A, PPP2R2A, PPP3CA, PPP3CC, PPP4C, PPP4R2, PPP5C, PRAF2, PRCP, PRDX1, PRDX2, PRDX3, PRDX4, PRDX5, PRDX6, PREP, PRH1, PRKACA, PRKAG1, PRKAR1A, PRKAR2A, PRKCI, PRKCSH, PRKDC, PRMT1, PRMT5, PRPF19, PRPF3, PRPF31, PRPF4, PRPF40A, PRPF6, PRPF8, PRPS1, PRPS2, PRPSAP1, PRPSAP2, PRRC1, PRRC2C, PRSS1, PRSS3, PRXL2A, PSAT1, PSIP1, PSMA1, PSMA2, PSMA3, PSMA4, PSMA5, PSMA6, PSMA7, PSMB1, PSMB10, PSMB2, PSMB3, PSMB4, PSMB5, PSMB6, PSMB7, PSMB8, PSMB9, PSMC1, PSMC2, PSMC3, PSMC4, PSMC5, PSMC6, PSMD1, PSMD11, PSMD12, PSMD13, PSMD14, PSMD2, PSMD3, PSMD4, PSMD5, PSMD6, PSMD7, PSMD8, PSMD9, PSME1, PSME2, PSME3, PSME4, PSMG1, PSPC1, PSPH, PSTPIP2, PTBP1, PTBP3, PTCD3, PTDSS1, PTGES, PTGFRN, PTGR1, PTK2B, PTK7, PTMA, PTMS, PTPN1, PTPN2, PTRH2, PUF60, PURA, PURB, PXN, PYCARD, PYGB, PYGL, PYM1, QARS1, QDPR, QKI, RAB10, RAB11A, RAB12, RAB13, RAB14, RAB18, RAB1A, RAB1B, RAB21, RAB25, RAB27A, RAB2A, RAB31, RAB32, RAB34, RAB35, RAB3B, RAB3GAP2, RAB4A, RAB5A, RAB5B, RAB5C, RAB6A, RAB6D, RAB7A, RAB8A, RAC1, RAC2, RACK1, RAD23B, RAD50, RAI14, RALA, RALB, RALY, RAN, RANBP1, RANBP2, RANBP3, RANGAP1, RAP1B, RAP1GDS1, RAP2B, RAP2C, RARS1, RAVER1, RBBP4, RBBP7, RBFOX2, RBM10, RBM12, RBM14, RBM15, RBM17, RBM25, RBM3, RBM39, RBM4, RBM42, RBM8A, RBMX, RBP1, RBX1, RCC1, RCC2, RCN1, RCN2, RCOR1, RDH11, RDX, RECQL, REEP5, RER1, RETREG3, RETSAT, REXO2, RFC3, RFC4, RHEB, RHOA, RHOC, RHOG, RIGI, RMDN1, RNASE7, RNF213, RNH1, RNPEP, RNPS1, RO60, RPA1, RPA2, RPAP3, RPL10, RPL10A, RPL11, RPL12, RPL13, RPL13A, RPL14, RPL15, RPL17, RPL18, RPL18A, RPL19, RPL21, RPL22, RPL22L1, RPL23, RPL23A, RPL24, RPL26, RPL26L1, RPL27, RPL27A, RPL28, RPL29, RPL3, RPL30, RPL31, RPL32, RPL34, RPL35, RPL35A, RPL36, RPL36A, RPL36AL, RPL37, RPL37A, RPL38, RPL39, RPL4, RPL5, RPL6, RPL7, RPL7A, RPL8, RPLP0, RPLP1, RPLP2, RPN1, RPN2, RPRD1B, RPS10, RPS11, RPS12, RPS13, RPS14, RPS15, RPS15A, RPS16, RPS17, RPS18, RPS19, RPS2, RPS20, RPS21, RPS23, RPS24, RPS25, RPS26, RPS27, RPS27A, RPS27L, RPS28, RPS29, RPS3, RPS3A, RPS4X, RPS5, RPS6, RPS6KA1, RPS7, RPS8, RPS9, RPSA, RRAS, RRAS2, RRBP1, RRP1, RRP12, RRP15, RRP9, RRS1, RSL1D1, RSU1, RTCA, RTCB, RTN3, RTN4, RTRAF, RUVBL1, RUVBL2, S100A10, S100A11, S100A13, S100A14, S100A16, S100A2, S100A6, S100A7, S100A8, S100A9, S100P, SACK1H, SACM1L, SAE1, SAFB, SAMD9, SAMHD1, SAMM50, SAP18, SAR1A, SAR1B, SARNP, SARS1, SART1, SART3, SBDS, SBSN, SCAMP1, SCAMP2, SCAMP3, SCARB2, SCFD1, SCGB1D2, SCGB2A1, SCP2, SCPEP1, SCRIB, SCRN1, SDC1, SDCBP, SDHA, SDHB, SEC11A, SEC13, SEC14L2, SEC16A, SEC22B, SEC23A, SEC23B, SEC23IP, SEC24A, SEC24B, SEC24C, SEC24D, SEC31A, SEC61A1, SEC61B, SEC61G, SEC63, SEL1L, SELENOH, SELENOI, SELENOK, SEPTIN10, SEPTIN11, SEPTIN2, SEPTIN7, SEPTIN8, SEPTIN9, SERBP1, SERF2, SERPINA1, SERPINA12, SERPINA3, SERPINB1, SERPINB12, SERPINB3, SERPINB4, SERPINB5, SERPINB6, SERPINB8, SERPINC1, SERPINH1, SET, SETD3, SF1, SF3A1, SF3A2, SF3A3, SF3B1, SF3B2, SF3B3, SF3B4, SF3B6, SFN, SFPQ, SFT2D2, SFXN1, SFXN3, SGPL1, SGSH, SGTA, SH3BGRL, SH3BGRL3, SH3BP1, SH3GL1, SH3GLB1, SH3KBP1, SHMT2, SIGLEC11, SIL1, SKIC3, SKIC8, SKP1, SLAIN2, SLC12A2, SLC16A1, SLC16A2, SLC16A3, SLC1A5, SLC25A1, SLC25A11, SLC25A12, SLC25A13, SLC25A24, SLC25A25, SLC25A3, SLC25A4, SLC25A5, SLC25A6, SLC2A1, SLC35B2, SLC35E1, SLC35F6, SLC39A7, SLC3A2, SLC7A1, SLC7A5, SLFN5, SLIRP, SLK, SMARCA1, SMARCA4, SMARCA5, SMARCB1, SMARCC2, SMARCE1, SMC1A, SMC2, SMC3, SMC4, SMS, SMU1, SNAPIN, SNCA, SNCG, SND1, SNRNP200, SNRNP40, SNRNP70, SNRPA, SNRPA1, SNRPB, SNRPB2, SNRPC, SNRPD1, SNRPD2, SNRPD3, SNRPE, SNRPF, SNTB2, SNU13, SNW1, SNX1, SNX18, SNX2, SNX3, SNX5, SNX6, SOAT1, SOD1, SOD2, SON, SORD, SP100, SPAG9, SPART, SPATS2, SPATS2L, SPCS1, SPCS2, SPCS3, SPINT2, SPR, SPTAN1, SPTBN1, SPTLC1, SPTLC2, SQOR, SQSTM1, SRC, SRI, SRM, SRP14, SRP19, SRP54, SRP68, SRP72, SRP9, SRPK1, SRPRA, SRPRB, SRRM1, SRRM2, SRRT, SRSF1, SRSF10, SRSF11, SRSF2, SRSF3, SRSF4, SRSF5, SRSF6, SRSF7, SRSF9, SSB, SSBP1, SSR1, SSR3, SSR4, SSRP1, ST13, ST14, STAM2, STAT1, STAT2, STAT3, STAT6, STAU1, STIM1, STING1, STIP1, STK10, STK26, STK4, STMN1, STOM, STOML2, STON2, STRAP, STRN3, STS, STT3A, STT3B, STX12, STX4, STX5, STX7, STXBP2, SUB1, SUCLA2, SUCLG1, SUCLG2, SUGT1, SUMF1, SUMF2, SUMO1, SUMO2, SUN1, SUN2, SUPT16H, SUPT5H, SUPV3L1, SURF4, SVIL, SWAP70, SYMPK, SYNCRIP, SYNE2, SYNGR2, SYNJ2BP, SYNPO, SYPL1, TACSTD2, TAF15, TAGLN, TAGLN2, TAGLN3, TALDO1, TAP1, TAP2, TAPBP, TAPBPL, TARDBP, TARS1, TAX1BP3, TBC1D2, TBCA, TBCB, TBCE, TBL1XR1, TBL2, TBL3, TCEA1, TCERG1, TCOF1, TCP1, TECR, TES, TEX264, TF, TFAM, TFG, TFRC, TGFB2, TGM1, TGM2, TGM3, TGOLN2, THBS1, THOC3, THOC6, THOP1, THRAP3, THUMPD1, TIAL1, TIGAR, TIMCC, TIMM13, TIMM44, TIMM50, TIMM8B, TINAGL1, TJP1, TJP2, TKT, TLN1, TM9SF2, TM9SF3, TM9SF4, TMA7, TMCO1, TMED10, TMED2, TMED4, TMED7, TMED9, TMEM109, TMEM123, TMEM165, TMEM205, TMEM214, TMEM258, TMEM33, TMEM40, TMEM43, TMOD3, TMSB10, TMSB4X, TMT1A, TMX1, TMX3, TNFSF10, TNPO1, TNPO2, TOLLIP, TOMM20, TOMM22, TOMM34, TOMM40, TOMM5, TOMM6, TOMM70, TOP1, TOP2A, TOP2B, TOR1AIP1, TP53BP1, TP63, TPD52, TPD52L2, TPI1, TPM1, TPM2, TPM3, TPM4, TPP1, TPP2, TPR, TPT1, TRA2A, TRA2B, TRABD, TRAFD1, TRAM1, TRAP1, TRAPPC3, TRIM21, TRIM22, TRIM25, TRIM28, TRIM29, TRIP10, TRIP12, TRIP6, TRIR, TRMT10C, TRMT112, TSFM, TSG101, TSLIG3A, TSLIG3B, TSN, TSPO, TST, TTC1, TTLL12, TUBA1C, TUBA4A, TUBB, TUBB2A, TUBB3, TUBB4A, TUBB4B, TUBB6, TUBB8B, TUFM, TWF1, TWF2, TXLNA, TXN, TXNDC12, TXNDC17, TXNDC5, TXNIP, TXNL1, TYMP, U2AF2, U2SURP, UAP1, UBA1, UBA2, UBA3, UBA5, UBA6, UBA7, UBAP2L, UBE2D3, UBE2H, UBE2I, UBE2K, UBE2L3, UBE2L6, UBE2M, UBE2N, UBE2V1, UBQLN1, UBR4, UBTF, UBXN1, UBXN4, UCHL1, UCHL3, UFD1, UFL1, UFM1, UGDH, UGGT1, UGP2, UMPS, UNC45A, UPF1, UPP1, UQCR10, UQCRB, UQCRC1, UQCRC2, UQCRFS1, UQCRQ, USO1, USP10, USP14, USP15, USP39, USP5, USP7, UTP18, UTP3, UTP4, VAMP3, VAMP7, VAMP8, VANGL1, VAPA, VAPB, VARS1, VASP, VAT1, VBP1, VCL, VCP, VDAC1, VDAC2, VDAC3, VIM, VMA21, VN1R5, VPS26A, VPS29, VPS35, VPS36, VPS37B, VPS4B, VRK1, VSNL1, VTI1B, WARS1, WASF2, WDFY1, WDR1, WDR11, WDR12, WDR18, WDR3, WDR36, WDR43, WDR44, WDR75, WDR77, WTAP, XPNPEP1, XPO1, XRCC5, XRCC6, XRN2, YAP1, YARS1, YARS2, YBX1, YBX3, YIF1A, YIPF3, YIPF4, YIPF5, YKT6, YOD1, YTHDF2, YTHDF3, YWHAB, YWHAE, YWHAG, YWHAH, YWHAQ, YWHAZ, ZC3H15, ZC3HAV1, ZFR, ZMPSTE24, ZNF185, ZNF207, ZNF326, ZNF598, ZNF638, ZNF729, ZRANB2, ZYX
Column: 41536_2025_410_MOESM2_ESM.xlsx-Table_S1-Unnamed_1

Genes (91): ACTB, ACTC1, ACTG1, ACTN4, AHNAK, BCLAF1, CALM1, CANX, CAP1, CAST, CFL1, COPB2, DSP, EEF1A1, ENO1, EPPK1, EPS15L1, GAPDH, H1-5, H2BC12, H2BC26, H3-3A, H3C4, HDGF, HNRNPA1, HNRNPA3, HNRNPL, HNRNPU, HNRNPUL2, HSP90AA1, HSP90AB1, HSPA5, HSPA8, HSPB1, HSPD1, HSPH1, IFITM1, KRT1, KRT14, KRT17, KRT19, KRT2, KRT5, KRT6A, KRT6B, KRT8, KRT9, LDHA, LIMA1, LMNA, MARCKS, MATR3, MYH9, NOLC1, NUCLEOLIN, NUMA1, PALLD, PCBP1, PDLIM1, PFN1, PKM, PLEC, PML, RAB35, RALY, RBM25, RPL12, RPL14, RPL18A, RPL22, RPL3, RPL34, RPL36AL, RPS3, S100A2, SEC61B, SLC16A1, SPTBN1, SRRM1, SRRM2, SRSF11, TAF15, TALDO1, TCOF1, THRAP3, TPI1, TPM4, TRA2B, TRIM28, TUBA4A, VIM
Column: 41536_2025_410_MOESM3_ESM.xlsx-Table_S2-Unnamed_3

Genes (1388): AARS1, ABCE1, ABCF1, ABCF2, ABI1, ACAA2, ACADM, ACADVL, ACAT1, ACIN1, ACLY, ACO2, ACOT13, ACOT7, ACP1, ACSL3, ACTB, ACTC1, ACTG1, ACTL6A, ACTN1, ACTN4, ACTR1A, ACTR2, ACTR3, ADAR, ADK, ADRM1, AGFG1, AGPS, AHCY, AHNAK, AHNAK2, AHSA1, AIFM1, AIMP1, AK1, AK2, AK4, AKR1B1, AKR1C1, ALB, ALDH18A1, ALDH1A3, ALDH1B1, ALDH3A2, ALDH4A1, ALDH7A1, ALDH9A1, ALDOA, ALYREF, ANP32A, ANP32B, ANXA1, ANXA11, ANXA2, ANXA3, ANXA4, ANXA5, ANXA6, ANXA7, ANXA8, AP1B1, AP1G1, AP1M1, AP2A2, AP2B1, AP2M1, AP2S1, APEH, APEX1, API5, APMAP, APOA1, APOL2, APRT, ARCN1, ARF3, ARF4, ARF5, ARFIP1, ARG1, ARHGAP1, ARHGDIA, ARHGDIB, ARL1, ARL6IP5, ARPC1A, ARPC1B, ARPC2, ARPC3, ARPC4, ARPC5, ARPC5L, ATAD3A, ATIC, ATP1A1, ATP1B1, ATP2A2, ATP2B1, ATP5F1A, ATP5F1B, ATP5F1C, ATP5F1D, ATP5F1E, ATP5IF1, ATP5ME, ATP5MF, ATP5MG, ATP5MK, ATP5PB, ATP5PD, ATP5PF, ATP5PO, ATP6V1A, ATP6V1B2, ATP6V1D, ATP6V1G1, ATXN2L, AZGP1, B2M, BAG3, BASP1, BAX, BCAP31, BCLAF1, BLMH, BLVRA, BLVRB, BSG, BUB3, BZW1, BZW2, C11orf98, C19orf33, C1QBP, C1orf116, C3, CACNG6, CACYBP, CAD, CALD1, CALM1, CALML3, CALML5, CALR, CALU, CAND1, CANX, CAP1, CAPG, CAPN1, CAPN2, CAPNS1, CAPRIN1, CAPZA1, CAPZA2, CAPZB, CARS1, CASP14, CAST, CAT, CAV1, CAVIN1, CAVIN3, CBR1, CBX3, CCAR1, CCAR2, CCDC124, CCT2, CCT3, CCT4, CCT5, CCT6A, CCT7, CCT8, CD151, CD2AP, CD44, CD99, CDC37, CDC42, CDC5L, CDK1, CDV3, CFL1, CHCHD3, CHD4, CHMP4B, CHP1, CHTOP, CIRBP, CKAP4, CKAP5, CKMT1B, CLIC1, CLINT1, CLPP, CLPTM1, CLTA, CLTB, CLTC, CLUH, CMC1, CMPK1, CNDP2, CNN2, CNN3, CNOT12, CNP, CNPY2, COL17A1, COL1A1, COL1A2, COLGALT1, COPA, COPB1, COPB2, COPG1, COPZ1, CORO1A, CORO1B, CORO1C, COTL1, COX4I1, COX5A, COX5B, COX6C, COX7A2, COX7C, CPD, CPNE1, CPNE3, CPSF6, CPSF7, CRABP2, CRYBG1, CRYZ, CS, CSDE1, CSE1L, CSNK1A1, CSNK2A1, CSNK2A2, CSRP1, CSRP2, CST6, CSTA, CSTB, CTBP2, CTNNA1, CTNNB1, CTNND1, CTPS1, CTSB, CTSC, CTSD, CTSZ, CTTN, CUL1, CYB5B, CYB5R3, CYCS, CYFIP1, DAD1, DARS1, DAZAP1, DBN1, DBNL, DCD, DCTN1, DCTN2, DCXR, DDB1, DDOST, DDT, DDX1, DDX17, DDX18, DDX19A, DDX21, DDX39A, DDX39B, DDX3X, DDX42, DDX46, DDX5, DDX6, DDX60, DECR1, DEK, DENR, DHCR7, DHRS7, DHX15, DHX9, DIABLO, DIAPH1, DIRAS2, DKC1, DLAT, DLD, DLST, DNAJA1, DNAJA2, DNAJB1, DNAJB11, DNAJB6, DNAJC7, DNAJC8, DNM1L, DPYSL2, DRG1, DSC1, DSG1, DSG2, DSP, DSTN, DTYMK, DYNC1H1, DYNC1I2, DYNC1LI2, DYNLRB1, EBP, ECH1, ECHS1, ECPAS, EDF1, EEA1, EEF1A1, EEF1B2, EEF1D, EEF1E1, EEF1G, EEF2, EFHD2, EFTUD2, EGFR, EHD1, EHD2, EHD4, EIF1AY, EIF2A, EIF2AK2, EIF2S1, EIF2S2, EIF2S3, EIF3A, EIF3B, EIF3C, EIF3D, EIF3E, EIF3F, EIF3G, EIF3H, EIF3I, EIF3J, EIF3K, EIF3L, EIF4A1, EIF4A3, EIF4B, EIF4E, EIF4G1, EIF4G2, EIF4H, EIF5, EIF5A, EIF5B, EIF6, ELAVL1, ELOC, EMD, EMG1, EML4, ENAH, ENO1, ENSA, EPPK1, EPRS1, EPS8L2, ERH, ERLIN1, ERLIN2, ERO1A, ERP29, ERP44, ESYT1, ETF1, ETFA, ETFB, ETHE1, EWSR1, EXOSC4, EZR, FABP5, FAM120A, FAM162A, FAM3C, FARSA, FARSB, FASN, FBL, FEN1, FGA, FGG, FH, FKBP1A, FKBP2, FKBP3, FKBP4, FKBP8, FLG, FLG2, FLII, FLNA, FLNB, FLOT2, FSCN1, FTH1, FUBP1, FUBP3, FUS, FXR1, G3BP1, G3BP2, G6PD, GALNT2, GALNT3, GANAB, GAPDH, GARS1, GART, GBP1, GCN1, GDI1, GDI2, GFPT1, GGCT, GGH, GIPC1, GLRX3, GLS, GLUD1, GLUL, GM2A, GMDS, GMPS, GNA11, GNAI2, GNAI3, GNB1, GNB2, GNG12, GNS, GOLGB1, GORASP2, GOT1, GOT2, GPD2, GPI, GPX1, GRHPR, GRPEL1, GRSF1, GSDMA, GSN, GSPT1, GSTK1, GSTO1, GSTP1, GTF2F1, GTF2I, GTPBP4, H1-0, H1-10, H1-2, H1-3, H1-4, H1-5, H2AC20, H2AC6, H2AZ1, H2BC12, H2BC26, H3-3A, H3C4, H4C2, HADH, HADHA, HADHB, HARS1, HBA2, HBB, HDAC1, HDGF, HDGFL2, HDLBP, HEXB, HINT1, HIP1R, HK1, HLA-A, HLA-B, HLA-C, HM13, HMGA1, HMGA2, HMGB1, HMGB2, HMGB3, HMGN1, HMGN2, HMGN3, HMOX2, HNRNPA0, HNRNPA1, HNRNPA2B1, HNRNPA3, HNRNPAB, HNRNPC, HNRNPD, HNRNPDL, HNRNPF, HNRNPH1, HNRNPH3, HNRNPK, HNRNPL, HNRNPM, HNRNPR, HNRNPU, HNRNPUL1, HNRNPUL2, HOMER3, HP, HP1BP3, HPRT1, HRAS, HRNR, HSD17B10, HSD17B12, HSD17B4, HSP90AA1, HSP90AB1, HSP90B1, HSPA1A, HSPA4, HSPA4L, HSPA5, HSPA8, HSPA9, HSPB1, HSPD1, HSPE1, HSPH1, HYOU1, IARS1, IARS2, ICAM1, IDH1, IDH2, IDH3A, IFI16, IFI35, IFI44, IFI44L, IFIT1, IFIT3, IGF2BP2, IKBIP, ILF2, ILF3, IMMT, IMPDH2, INF2, IPO5, IQGAP1, ISG15, ITGA2, ITGA3, ITGA6, ITGAV, ITGB1, ITGB4, IVD, JPT1, JPT2, JUP, KARS1, KCTD12, KHDRBS1, KHSRP, KIF5B, KPLCE, KPNA3, KPNB1, KRT1, KRT10, KRT13, KRT14, KRT15, KRT16, KRT17, KRT18, KRT19, KRT2, KRT23, KRT4, KRT5, KRT6A, KRT6B, KRT7, KRT74, KRT77, KRT78, KRT8, KRT80, KRT86, KRT9, KTN1, LAD1, LAMB3, LAMC2, LAMP1, LAMTOR1, LAP3, LARP1, LARS1, LASP1, LBR, LCN1, LDHA, LDHB, LETM1, LGALS1, LGALS3, LGALS3BP, LGALS7B, LIMA1, LMAN1, LMAN2, LMNA, LMNB1, LMNB2, LOC102724594, LONP1, LRPAP1, LRPPRC, LRRC47, LRRC59, LRRFIP1, LSM3, LSM6, LSM8, LTA4H, LTF, LUC7L2, LUZP1, LYN, LYPLA1, LYZ, MACROH2A1, MAGOHB, MAL2, MAP1B, MAP2K1, MAP4, MAP7D1, MAPK1, MAPRE1, MARCKS, MARCKSL1, MARS1, MAT2A, MAT2B, MATR3, MBOAT7, MCCC2, MCM2, MCM3, MCM4, MCM5, MCM6, MCM7, MDH1, MDH2, ME2, MEAK7, MESD, MGST2, MICALL1, MIF, MMP14, MOV10, MRPL12, MSN, MT-CO2, MTA2, MTDH, MTHFD1, MTHFD1L, MUCL1, MVP, MX1, MXRA7, MYH10, MYH9, MYL12B, MYL6, MYO18A, MYO1B, MYO1C, MYO6, MYOF, NAA10, NAA15, NAA50, NACA, NAMPT, NAP1L1, NAP1L4, NAPA, NARS1, NASP, NAT10, NCEH1, NCLN, NDRG1, NDUFB10, NDUFB11, NDUFB4, NDUFS1, NDUFS3, NDUFS7, NDUFV2, NFKB2, NHERF1, NIBAN2, NME1, NME2, NMT1, NNT, NOLC1, NOMO3, NONO, NOP2, NOP56, NOP58, NPEPPS, NPM1, NQO1, NSFL1C, NSUN2, NT5DC2, NT5E, NUCB1, NUCKS1, NUCLEOLIN, NUDC, NUDT21, NUDT5, NUMA1, NUP93, OAS2, OAS3, OASL, OAT, OCIAD1, OGDH, OGFR, OLA1, OPA1, OXCT1, OXSR1, P4HA1, P4HA2, P4HB, PA2G4, PABPC1, PABPC4, PABPN1, PACSIN3, PAFAH1B1, PAICS, PAK2, PALLD, PAPSS1, PARK7, PARP1, PARP9, PAWR, PC, PCBP1, PCBP2, PCMT1, PCNA, PCNP, PCYOX1, PCYT1A, PDAP1, PDCD10, PDCD6IP, PDHA1, PDHB, PDIA3, PDIA4, PDIA6, PDLIM1, PDLIM4, PDLIM5, PDLIM7, PEBP1, PFDN2, PFKL, PFKP, PFN1, PFN2, PGAM1, PGAM5, PGD, PGK1, PGLS, PGM1, PGM2, PGRMC1, PGRMC2, PHB1, PHB2, PHGDH, PICALM, PIN4, PIP, PITRM1, PKM, PKP1, PKP2, PKP3, PLD3, PLEC, PLIN3, PLOD1, PLOD2, PLOD3, PLP2, PLS3, PML, PMPCB, PNN, PNP, PNPT1, POF1B, PPA1, PPA2, PPIA, PPIB, PPIF, PPL, PPM1G, PPP1CA, PPP1CB, PPP1CC, PPP1R12A, PPP1R13L, PPP1R14A, PPP1R18, PPP2CB, PPP2R1A, PPP2R2A, PRDX1, PRDX2, PRDX3, PRDX5, PRDX6, PRKACA, PRKAR1A, PRKCSH, PRKDC, PRMT1, PRPF19, PRPF8, PRRC2C, PRSS1, PRSS3, PSMA1, PSMA2, PSMA3, PSMA4, PSMA5, PSMA6, PSMA7, PSMB1, PSMB2, PSMB3, PSMB4, PSMB5, PSMB6, PSMB7, PSMB8, PSMB9, PSMC1, PSMC2, PSMC3, PSMC4, PSMC5, PSMC6, PSMD1, PSMD11, PSMD12, PSMD13, PSMD14, PSMD2, PSMD3, PSMD4, PSMD6, PSMD7, PSMD8, PSME1, PSME2, PSPC1, PTBP1, PTK7, PTMA, PTPN1, PUF60, PURA, PYGB, PYGL, PYM1, QARS1, RAB10, RAB11A, RAB14, RAB18, RAB1A, RAB1B, RAB21, RAB2A, RAB32, RAB35, RAB5A, RAB5C, RAB6A, RAB7A, RAB8A, RAC1, RAC2, RACK1, RAD23B, RALA, RALB, RALY, RAN, RANBP1, RANBP2, RANGAP1, RAP1B, RARS1, RAVER1, RBBP4, RBM12, RBM14, RBM3, RBM39, RBM4, RBM8A, RBMX, RBX1, RCC1, RCC2, RCN1, RDH11, RDX, RECQL, REEP5, RHOA, RIGI, RNF213, RNH1, RPL10, RPL10A, RPL11, RPL12, RPL13, RPL13A, RPL14, RPL15, RPL17, RPL18, RPL18A, RPL19, RPL21, RPL22, RPL23, RPL23A, RPL24, RPL26, RPL27, RPL27A, RPL28, RPL29, RPL3, RPL30, RPL31, RPL32, RPL34, RPL35, RPL35A, RPL36, RPL36A, RPL36AL, RPL37A, RPL38, RPL4, RPL5, RPL6, RPL7, RPL7A, RPL8, RPLP0, RPLP2, RPN1, RPN2, RPS10, RPS11, RPS12, RPS13, RPS14, RPS15, RPS15A, RPS16, RPS17, RPS18, RPS19, RPS2, RPS20, RPS21, RPS23, RPS24, RPS25, RPS26, RPS27, RPS27A, RPS28, RPS29, RPS3, RPS3A, RPS4X, RPS5, RPS6, RPS6KA1, RPS7, RPS8, RPS9, RPSA, RRAS, RRBP1, RSL1D1, RTCA, RTCB, RTN3, RTN4, RTRAF, RUVBL1, RUVBL2, S100A10, S100A11, S100A14, S100A16, S100A2, S100A6, S100A7, S100A8, S100A9, SACK1H, SAFB, SAMD9, SAMHD1, SAR1A, SARNP, SARS1, SBDS, SCAMP3, SCARB2, SCFD1, SCGB1D2, SCP2, SCPEP1, SDHA, SDHB, SEC11A, SEC13, SEC14L2, SEC22B, SEC23A, SEC23B, SEC24B, SEC24C, SEC31A, SEC61A1, SEC61B, SEPTIN10, SEPTIN11, SEPTIN2, SEPTIN7, SEPTIN9, SERBP1, SERF2, SERPINA1, SERPINA3, SERPINB12, SERPINB3, SERPINB5, SERPINB6, SERPINB8, SERPINC1, SERPINH1, SET, SF1, SF3A1, SF3A2, SF3A3, SF3B1, SF3B2, SF3B3, SF3B4, SF3B6, SFN, SFPQ, SFXN1, SH3BGRL3, SH3BP1, SH3GL1, SH3GLB1, SHMT2, SIL1, SKP1, SLC16A3, SLC1A5, SLC25A11, SLC25A13, SLC25A24, SLC25A3, SLC25A4, SLC25A5, SLC25A6, SLC2A1, SLC35B2, SLC3A2, SLC7A5, SLIRP, SLK, SMARCA5, SMARCE1, SND1, SNRNP200, SNRNP70, SNRPA, SNRPA1, SNRPB, SNRPB2, SNRPC, SNRPD1, SNRPD2, SNRPD3, SNRPE, SNU13, SNX1, SNX2, SNX6, SOD1, SOD2, SON, SORD, SP100, SPART, SPATS2L, SPCS2, SPCS3, SPTAN1, SPTBN1, SQOR, SQSTM1, SRC, SRI, SRM, SRP14, SRP54, SRP68, SRP72, SRPRA, SRPRB, SRRM1, SRRM2, SRRT, SRSF1, SRSF10, SRSF11, SRSF2, SRSF3, SRSF4, SRSF5, SRSF6, SRSF7, SRSF9, SSB, SSBP1, SSR1, SSR3, SSR4, SSRP1, ST13, STAT1, STAU1, STIP1, STK26, STMN1, STOM, STOML2, STT3A, STT3B, STX12, STX7, SUB1, SUCLG1, SUGT1, SUMO1, SUMO2, SUPT16H, SUPV3L1, SURF4, SYNCRIP, SYNE2, SYNGR2, SYPL1, TACSTD2, TAF15, TAGLN, TAGLN2, TALDO1, TAP1, TAP2, TAPBP, TARDBP, TARS1, TBCA, TCEA1, TCOF1, TCP1, TECR, TES, TF, TFAM, TFG, TFRC, TGM1, TGM2, TGM3, THBS1, THRAP3, TIAL1, TIMM50, TJP1, TJP2, TKT, TLN1, TM9SF2, TM9SF3, TMA7, TMED10, TMED2, TMED4, TMED9, TMEM109, TMOD3, TMSB10, TMSB4X, TMX1, TMX3, TNPO1, TOLLIP, TOMM34, TOMM40, TOMM70, TOP1, TOP2A, TOP2B, TOR1AIP1, TPD52L2, TPI1, TPM1, TPM2, TPM3, TPM4, TPR, TPT1, TRA2B, TRAP1, TRIM22, TRIM25, TRIM28, TRIM29, TRIP10, TRIR, TSPO, TUBA1C, TUBA4A, TUBB, TUBB4A, TUBB4B, TUBB6, TUBB8B, TUFM, TWF1, TWF2, TXN, TXNDC12, TXNDC17, TXNDC5, TXNL1, TYMP, U2AF2, UAP1, UBA1, UBA2, UBA6, UBAP2L, UBE2D3, UBE2I, UBE2L3, UBE2N, UBE2V1, UBQLN1, UBXN1, UFD1, UFM1, UGDH, UGP2, UNC45A, UPF1, UPP1, UQCRC1, UQCRC2, UQCRFS1, USP10, USP14, USP39, VAMP3, VAMP8, VAPA, VAPB, VARS1, VASP, VAT1, VCL, VCP, VDAC1, VDAC2, VDAC3, VIM, VPS26A, VPS35, VPS4B, WARS1, WASF2, WDR1, WDR36, WDR77, XRCC5, XRCC6, XRN2, YARS1, YBX1, YBX3, YTHDF3, YWHAB, YWHAE, YWHAG, YWHAH, YWHAQ, YWHAZ, ZC3H15, ZC3HAV1, ZMPSTE24, ZNF185, ZNF207, ZRANB2, ZYX
Column: 41536_2025_410_MOESM4_ESM.xlsx-Table_S3-Unnamed_1

Paper: PMC12095476
